Source: Rummagene, which extracts columns of genes from supplementary tables. Genes are given as human symbols even where the study used another organism, and not in the table's order.

Genes (19): DDIT3, ERN1, ATF4, FUNDC1, PHB2, TOMM20, MFF, ATG5, EIF2AK3, MFN1, HSPE1, CLPP, GSDMD, ATF5, LONP1, NRF1, MFN2, HSPD1, TFAM
Column: main.nxml-Table_1-Gene

Paper: PMC12789773
